Paper: PMC11236601
Gene lists read by software from the paper's tables and supplementary files (Rummagene). Names were converted to human gene symbols, whatever the organism studied; row order is not kept.

Column: fpls-15-1398715.nxml-Table_1-Genetic_subgroup; DataSheet_1.xlsx-Supplementary_Table_1-Unnamed_3
Genes (5): BAG6, C6orf47, CLIC1, GPANK1, PRB3
